Paper: PMC7403630
Source: Rummagene, which extracts columns of genes from supplementary tables. Genes are given as human symbols even where the study used another organism, and not in the table's order.

Column: v1.xml-Table_4-Syndrome
Genes (14): SDHD EGLN1 SDHAF2 EGLN2 SDHC FH SDHA MDH2 VHL MAX TMEM127 SDHB KIF1B NF1

Column: v1.xml-Table_4-Frequency_of_Mutation
Genes (16): NF1 SDHB EGLN2 SDHAF2 TMEM127 RET EGLN1 VHL KIF1B FH EPAS1 MAX MDH2 SDHD SDHA SDHC
